Gene lists read by software from the paper's tables and supplementary files (Rummagene). Names were converted to human gene symbols, whatever the organism studied; row order is not kept.

Genes (10): ABL1 BCAT1 CYSTM1 E2F6 GPC5 LRFN5 MAFB NOS1 RAD23B TLR4
Column: v1.xml-Table_3-Key_Candidate_Gene_s

Genes (6): ATG10 BICC1 EFNA5 GALNT2 HCAR1 HIPK2
Column: v1.xml-Table_5-Gene_s

Paper: PMC13566751
